Source: Rummagene, which extracts columns of genes from supplementary tables. Genes are given as human symbols even where the study used another organism, and not in the table's order.

Genes (196): ABL2, ACTC1, ADAMTSL4, ADRB2, ALYREF, ANGPTL4, ANLN, APOBEC3B, ARL6IP6, ARL9, ASF1B, AURKA, AURKB, BLM, BMP1, BNIPL, BRWD1, BUB1, BUB1B, C4orf46, CBR3, CBX2, CCDC34, CCND2, CCPG1, CDC25C, CDC45, CDCA2, CDCA4, CDKN1A, CENPE, CENPI, CENPN, CENPO, CENPQ, CEP55, CFH, CHEK1, CKAP2, CKAP2L, CKS1B, CKS2, CLIP3, CNTNAP1, CSE1L, CSF2, CSRP2, CTDSPL2, CWF19L2, CXCL12, DEK, DENND1A, DLGAP5, DNAJC9, DSCC1, ELP2, EML2, ENC1, ENSA, EPS8, ERCC6L, ESCO2, EXO1, EZH2, FADS3, FBXO17, FBXO4, FDXR, FKBP5, GALC, GDF15, GINS4, GMPS, H2AX, H2AZ1, HADH, HELLS, HMGB2, HMMR, HYLS1, ICAM1, INTS14, ITGB3BP, KCTD8, KIAA1549L, KIF11, KIF14, KIF23, KIF4A, KISS1, KLHL2, KLHL35, KPNA2, LCAT, LCOR, LDB2, LMNB1, MAD2L1, MAP1A, MASTL, MCM2, MCM6, MCM7, MELK, MND1, MNS1, MTFR2, NCAPG, NEIL3, NEMP1, NLK, NPEPL1, NRBP2, NREP, NRGN, NRM, NSMCE4A, NT5C1B, NUCKS1, NUF2, NUP155, NUP210L, OIP5, ORC1, ORC6, OSBPL9, PAPPA, PARPBP, PBK, PCLAF, PCNA, PDLIM4, PFKFB4, PHLDA3, PIKFYVE, PIMREG, PKMYT1, POLE2, PPAN, PPP1R3F, PRC1, PRIM1, PTCHD4, PXMP2, RAC1, RACGAP1, RAD54L, REEP2, RFC2, RFC3, RFC5, RGMB, RMI2, RPL39L, RPS27L, RPS29, RUMY2, RUSC2, SACK1D, SATB2, SCG5, SCNN1D, SEMA6A, SGIP1, SGO1, SH2B1, SHCBP1, SHMT1, SKA1, SKP2, SLC35F3, SMC2, SMC4, SNAPC4, SNRPA1, SPAG5, SPATA18, SPC25, STOM, TBC1D31, TEDC2, THOC3, TNFRSF10D, TOPBP1, TRIM22, TRIP13, TRPC3, TYMS, VMA12, WDR3, WDR76, YY1AP1, ZFP64, ZMAT3, ZNF211, ZWILCH
Column: pgen.1005053.s008.xlsx-Growing_DE-Unnamed_1
Caption: a small number of well-characterized p53 targets in common (Figs. 1F and S1B, and **S1 Table**)  Microarray: Differentially expressed (DE) genes upon p53 knockdown (sh-p53#1).Core genes (intersection of DE genes from RIS, pApo, and acDDR conditions in Fig. 1F) are shown.(XLSX)  Click here for additional data file

Genes (1741): AAR2, AARD, AARS1, AARSD1, ABCB6, ABCC5, ABCD3, ABHD11, ABHD14A, ABHD17A, ABHD17B, ABI2, ABLIM1, ACAT2, ACBD5, ACO2, ACOX3, ACP2, ACSL3, ACTA2, ACTG1, ACTG2, ACTR2, ACY1, ACYP1, ADAM10, ADAM9, ADAMTS4, ADCY3, ADD3, ADM2, ADO, ADPGK, ADRB2, AEBP2, AEN, AFF3, AFMID, AGMAT, AGO1, AGO3, AGPAT2, AGPAT5, AIDA, AIFM1, AIMP2, AK1, AKAP19, AKIP1, AKIRIN1, ALAD, ALDH2, ALDOA, ALG13, ALKBH2, ALKBH3, ALMS1, ALPK2, AMACR, AMD1, AMMECR1, AMY1A, AMZ2, ANAPC2, ANKFY1, ANKRA2, ANTKMT, ANTXR1, ANXA1, ANXA10, ANXA11, ANXA3, ANXA4, ANXA5, AOX1, AP1S1, AP2S1, AP3M1, AP3S1, APAF1, APBA3, APBB1, APEH, APEX1, APLP1, APLP2, APOC1, APRT, AQP11, ARAF, ARF4, ARFIP1, ARHGAP19, ARHGAP24, ARHGDIA, ARHGDIB, ARHGEF16, ARID3A, ARL14EP, ARL2, ARL2BP, ARL9, ARMC5, ARMCX3, ARMH3, ARPC1A, ARPC1B, ARPC2, ASB6, ASCC3, ASIC1, ASMTL, ASNS, ASPHD1, ASRGL1, ATAD1, ATAD2, ATAD3A, ATG5, ATG9A, ATL3, ATOSA, ATP1B1, ATP1B2, ATP5F1D, ATP5IF1, ATP5MC1, ATP6AP2, ATP6V0A1, ATP6V1A, ATP6V1B2, ATP6V1G2, ATP7B, ATXN2L, ATXN7L2, AUP1, AVPI1, AXIN2, AZIN1, B3GALT6, B3GAT3, B3GNT2, BAD, BAG3, BAIAP2, BARX1, BATF3, BAX, BBS7, BCAP29, BCAT1, BCDIN3D, BCL10, BCL2L1, BCL2L13, BCL2L2, BCL3, BCO1, BEX1, BHMT, BHMT2, BLOC1S6, BMP2K, BMP6, BMS1, BNC1, BNC2, BNIP3L, BOLA2, BPHL, BPNT1, BRD9, BRI3BP, BRICD5, BROX, BRWD1, BSG, BTBD1, BTBD10, BTF3L4, BTG2, BTN2A1, BUB3, BUD23, C14orf132, C19orf33, C1orf198, C1orf53, C1orf54, C3orf38, C3orf70, C5, C5orf24, C5orf34, C6orf120, C6orf62, C7orf57, C8orf76, CA12, CA5B, CA9, CACHD1, CAD, CALCA, CALCOCO1, CALD1, CALHM3, CALM1, CAMK2D, CAP1, CAPN1, CAPN7, CAPRIN1, CARD11, CARHSP1, CARM1, CASP7, CASR, CAVIN2, CBR4, CBX4, CCDC106, CCDC12, CCDC97, CCK, CCL20, CCL28, CCM2, CCNA1, CCNC, CCND1, CCND2, CCNE2, CCNG1, CCNI, CCNY, CCNYL1, CCPG1, CCT7, CD247, CD248, CD2AP, CD44, CD46, CD68, CD69, CD74, CD9, CD99L2, CDC26, CDC42, CDC42BPB, CDC42EP4, CDC45, CDCA7L, CDH11, CDH13, CDK10, CDK4, CDKN1A, CDS1, CEACAM1, CEBPD, CELF1, CENPI, CENPU, CEP120, CEP15, CEP164, CEPT1, CFH, CGA, CHCHD10, CHCHD4, CHCHD6, CHCHD7, CHGA, CHGB, CHMP6, CHPF, CHST10, CHST7, CHSY1, CHTOP, CIAO2B, CIAPIN1, CIC, CIDEA, CIMIP6, CITED2, CKAP2, CKAP5, CKB, CKMT1A, CKMT1B, CLASP2, CLCF1, CLDN7, CLEC11A, CLIC3, CLIC4, CLIC6, CLIP3, CLK3, CLN6, CLPP, CMBL, CMKLR2, CNN3, CNOT1, CNOT9, CNPPD1, CNPY2, CNPY3, COA6, COBL, COCH, COG2, COG5, COL5A2, COL6A1, COL6A2, COL6A3, COL7A1, COLEC12, COLGALT1, COMMD2, COPS7A, COQ10A, COQ2, COQ8A, CORO2A, COX17, COX20, CPEB4, CPED1, CPXM1, CRB3, CREB1, CREB3L2, CREBZF, CRELD2, CRIP1, CRIP2, CRK, CRLF1, CRYGD, CSDE1, CSE1L, CSGALNACT2, CSNK1A1, CSNK1G3, CSNK2A1, CSNK2A2, CSPG4, CST1, CSTF1, CSTF3, CTAG2, CTBP1, CTBS, CTDNEP1, CTDSP1, CTDSPL2, CTH, CTNNA1, CTNNB1, CTSF, CTSO, CTTN, CUL2, CUL4B, CUTC, CXCL1, CXCL6, CXCL8, CXCR4, CXXC1, CYB5D1, CYB5R2, CYCS, CYFIP2, CYREN, CZIB, DAB2, DAPK1, DBN1, DBNDD2, DBR1, DCAF12, DCAF6, DCAF8, DCLRE1C, DCP1A, DCPH1, DCUN1D1, DDB2, DDRGK1, DDX28, DDX42, DEAF1, DECR1, DEFB103B, DEFB106A, DHFR, DHPS, DHRS1, DHRS13, DHRS2, DHRS4, DHX33, DHX9, DKC1, DKK1, DKK3, DLD, DLK2, DLL3, DMKN, DNAH3, DNAI3, DNAJB12, DNAJB14, DNAJB4, DNAJB6, DNAJC12, DNASE1L2, DNM1L, DNPEP, DNPH1, DOCK2, DOHH, DPAGT1, DPM2, DPP7, DPYSL3, DPYSL4, DSG2, DTX3, DUS2, DUSP22, DUSP28, DUSP4, DUSP6, DYNC2LI1, DYNLT3, DYRK2, DYRK4, E2F2, E2F5, E2F7, E2F8, EBP, ECD, ECE2, ECM1, ECSIT, ECT2, EDA2R, EEF1A2, EEF1AKMT1, EEF1B2, EEF2KMT, EFEMP2, EFR3A, EFR3B, EHMT2, EIF1AX, EIF2B5, EIF2S3, EIF3K, EIF4G1, EIF4H, EIF6, ELF1, ELMO3, ELOVL6, ELP3, ELP5, EMC6, EMC9, EMG1, EMX1, ENC1, ENO2, ENTPD4, EPB41L1, EPB41L2, EPCAM, EPS8, ERAP2, ERBB3, ERCC1, ERGIC1, ERI2, ERLIN2, ERMAP, ESAM, ESD, ESPL1, ETFA, ETNK1, ETS1, ETS2, ETV5, EWSR1, EXOG, EXOSC3, EXTL2, EYA3, EZH2, F2R, F2RL2, FADS1, FAF1, FAIM, FAM149A, FAM163A, FAM216A, FAM89A, FAS, FASTK, FASTKD4, FBL, FBLN1, FBLN7, FBN2, FBP1, FBXO11, FBXO17, FBXO22, FBXO28, FBXO3, FBXO32, FBXO4, FBXO8, FBXO9, FCGRT, FCRLB, FDFT1, FDXR, FEM1A, FEZ1, FGD6, FIBP, FILIP1L, FKBP1A, FKRP, FLNC, FNBP1L, FOXF2, FOXN2, FST, FTL, FTMT, FTSJ1, FURIN, FXYD5, FYN, FZD2, FZD4, FZD6, FZD9, G2E3, GABARAPL2, GABBR2, GADD45A, GAL, GAL3ST4, GALK2, GAMT, GAR1, GATD1, GBE1, GBX2, GCA, GCLM, GDAP1, GDE1, GDF15, GEMIN6, GET4, GFM2, GFPT1, GGT1, GIT1, GIT2, GLIPR2, GLRB, GLRX, GLS, GMCL1, GMDS, GMPR2, GNA13, GNAI1, GNAS, GNE, GNG11, GNG12, GNG4, GNL3, GOLPH3, GON7, GPATCH4, GPD2, GPHRA, GPM6B, GPR137C, GPR87, GPS2, GPX1, GPX7, GRHL3, GRHPR, GRN, GRPEL2, GSDMD, GSPT2, GSTM5, GSTT2, GTF2F2, GTF2H4, GTF2I, GTF2IRD2, GTPBP6, GULP1, GUSB, GYPC, H1-10, H2BC11, H2BC12, H3-3B, H3C4, H3C6, HACD3, HACL1, HADH, HAUS4, HAUS7, HBP1, HCFC1R1, HDAC3, HDAC6, HDDC2, HDHD2, HDHD5, HDIP1, HEATR3, HECTD2, HES4, HEXD, HGH1, HIGD1A, HIKESHI, HINT2, HLA-B, HLA-DPA1, HM13, HMBS, HMGCS1, HNMT, HNRNPA1, HNRNPA3, HNRNPAB, HNRNPH1, HNRNPK, HNRNPU, HOATZ, HOPX, HOXC6, HOXC8, HOXD1, HOXD11, HOXD8, HPDL, HS3ST3A1, HSD17B1, HSD17B12, HSDL1, HSP90B1, HSPA14, HSPA4, HSPA4L, HSPA5, HSPB1, HSPE1, HTRA1, HTRA2, HYAL1, HYAL3, HYCC2, ICA1L, ICAM2, ICMT, ID2, IDI1, IDS, IDUA, IFI35, IFI44, IFIH1, IFNAR2, IFT122, IFTAP, IGFBP5, IGFBP7, IGFLR1, IKBIP, IL15RA, IL17D, IL27RA, IL6, ILF3, ILKAP, IMP4, IMPA2, ING3, ING5, INKA1, INKA2, INO80D, INPP1, INPP5D, INPP5F, INPP5J, INPP5K, INSIG1, INSIG2, INTS10, INTS11, INTS15, INTS4, INTS6, IP6K2, IPO13, IPO4, IPPK, IRAK3, IRAK4, IRF3, IRGM, ITFG2, ITGA2, ITGB1, ITPA, JAZF1, JMJD8, KAT2B, KAT8, KATNAL1, KATNAL2, KATNIP, KBTBD11, KCMF1, KCNJ8, KCNS1, KCNS3, KDELR3, KIAA0232, KIAA0319L, KIF1B, KIF5B, KIFBP, KISS1R, KLF10, KLHL2, KLHL22, KLHL4, KPNA5, KPNA6, KPTN, KRT18, KRT19, KRT222, KRT4, KRT8, KRT81, KRTAP2-4, KRTCAP2, KYAT1, L1TD1, LACTB, LAD1, LAMP2, LAMP3, LAPTM4B, LARGE1, LARP1B, LARP6, LAS1L, LAYN, LCMT1, LCOR, LGALS1, LGALS3BP, LGALS7B, LGTN, LHX1, LHX6, LIMA1, LIMK2, LIN28A, LIN7C, LMAN1, LMF2, LMNA, LONP1, LPCAT3, LPL, LRFN4, LRIG1, LRP10, LRRC40, LRRK1, LSM12, LSM6, LTAP1, LTN1, LUM, LUZP2, LY96, LYPLA2, LYRM4, MACROD1, MACROH2A1, MAEA, MAGOH, MAN2A2, MAN2C1, MANEA, MANF, MAP1B, MAP1LC3B, MAP2K4, MAP3K20, MAP3K7CL, MAP4K2, MAP4K3, MAP4K5, MAPK13, MAPK3, MAPRE2, MARCHF5, MARCKS, MASTL, MAT2B, MATN2, MBD3, MBNL1, MBNL2, MBOAT2, MCAT, MCCC2, MCEE, MCFD2, MCM7, MCM9, MCOLN3, MCRS1, MDM2, MDP1, ME1, MEAK7, MED11, MED16, MED22, MED24, MESP1, METAP1, METRNL, METTL1, METTL21A, METTL25B, METTL27, MFN1, MGAT1, MGAT2, MGLL, MGMT, MGST3, MID1IP1, MIPEP, MIS12, MISO1, MIX23, MLKL, MLLT11, MLST8, MMADHC, MMP1, MORF4L2, MPDU1, MPND, MPP2, MRE11, MRGPRF, MRPL11, MRPL17, MRPL21, MRPL28, MRPL33, MRPL40, MRPL48, MRPL52, MRPL54, MRPL58, MRPL9, MRPS12, MRPS34, MRPS5, MRS2, MS4A6E, MSANTD3, MSC, MSI2, MSMO1, MSTO1, MT1F, MT1X, MTA1, MTCH1, MTFP1, MTHFD1L, MTM1, MTPN, MTR, MTURN, MTX1, MVB12A, MVP, MXRA7, MXRA8, MYB, MYBBP1A, MYBPHL, MYG1, MYL12B, MYL5, MYL9, MYO6, MYOF, MZT1, N4BP2L2, NAA15, NAA30, NAA60, NABP2, NADSYN1, NAP1L1, NAT1, NCBP3, NCF2, NCOA5, NCR3LG1, NDUFA10, NDUFAF1, NDUFAF2, NDUFAF4, NDUFAF6, NEDD1, NEDD4, NEDD4L, NEK3, NEK7, NETO2, NFASC, NFATC1, NFIC, NFKB2, NFKBIB, NFKBIZ, NFS1, NIPA2, NIPSNAP1, NIPSNAP2, NIPSNAP3A, NKAPL, NKIRAS2, NKX2-5, NLK, NLRP2, NOL12, NOMO3, NOP14, NOP16, NOP53, NOX4, NOX5, NPAS1, NPDC1, NPEPPS, NPNT, NPPB, NPTX1, NRAS, NRIP1, NRP1, NSF, NSFL1C, NSMAF, NSMCE1, NSMCE4A, NSUN4, NT5C, NT5DC2, NTAN1, NTHL1, NUBP1, NUDT16, NUDT19, NUDT9, NUP188, NUP214, NUP50, NUP62CL, NUP88, NUPR1, NUS1, OARD1, OAS3, OAT, OCEL1, OCLN, OGFRL1, OLR1, OPLAH, OSBPL11, OSGEP, OSTF1, OTP, OTUD6B, OTULINL, OVGP1, OXA1L, P3H4, P4HA1, PABIR2, PABPC1, PACSIN3, PAF1, PAIP2, PAM, PAN2, PANK2, PAPSS1, PAQR3, PARP16, PCED1A, PCGF1, PCMTD2, PCNA, PCOLCE, PDCD2, PDCD2L, PDCD5, PDCD6IP, PDCL, PDE5A, PDE6B, PDGFRL, PDLIM1, PDLIM5, PDPK1, PELP1, PEMT, PEPD, PER2, PEX11A, PEX7, PFN2, PGA3, PGAM1, PGAM4, PGAP4, PGM1, PGM2, PGRMC1, PHACTR2, PHETA2, PHF14, PHF19, PHF20L1, PHKB, PHLDA3, PHTF2, PIAS2, PICALM, PIDD1, PIGK, PIGO, PIK3C2A, PIK3CB, PIM3, PINK1, PISD, PKMYT1, PKP4, PLAU, PLAUR, PLBD1, PLEKHB2, PLEKHF2, PLIN3, PLS3, PMEL, PMS1, PMS2, PNO1, POGK, POGLUT1, POLH, POLR1H, POLR2A, POLR2H, POLR2I, POLR3C, POLR3F, POLR3K, POMT2, POP5, POPDC1, PPARG, PPFIBP1, PPHLN1, PPID, PPM1B, PPM1D, PPM1E, PPM1G, PPP1R12C, PPP1R14B, PPP1R18, PPP1R35, PPP1R3C, PPP2CB, PPP2R1B, PPP2R2D, PPP2R5D, PPP3R1, PPT2, PRAC1, PRAG1, PRDX2, PRDX3, PRDX4, PRDX5, PRIM2, PRKAB2, PRKACB, PRKAG2, PRKAR2A, PRKCH, PRNP, PROM1, PROZ, PRPF19, PRR3, PRSS23, PSAP, PSEN2, PSMB10, PSMB8, PSMC5, PSME1, PSPH, PSTK, PSTPIP2, PTGER1, PTGR1, PTN, PTP4A1, PTPN11, PTPN22, PTPRR, PTRH1, PTTG1IP, PURB, PVR, PWP2, PXMP4, PYGL, PYGO2, QNG1, QSOX1, QTRT1, RAB13, RAB29, RAB3GAP1, RAB5B, RABAC1, RABL6, RAC2, RAD23A, RAD51C, RAD54L2, RALB, RANGRF, RAP1GAP, RAP1GDS1, RAPGEF3, RARRES1, RASEF, RASSF1, RB1, RBBP4, RBFA, RBM15B, RBM24, RBMS1, RBP1, RBPMS2, RC3H2, RCC1, RCE1, RCHY1, RDH13, RECQL, REEP1, REEP2, REEP3, REXO4, RFC3, RFESD, RFLNB, RGL2, RGS10, RGS17, RGS4, RHBDD2, RHBDF1, RHOBTB3, RHOQ, RHOT1, RIDA, RIPOR1, RMND5B, RNASET2, RND2, RNF11, RNF128, RNF130, RNF14, RNF150, RNF182, RNF220, RNF31, RNF6, RNFT2, RNPEP, RNPEPL1, RNPS1, ROCK1, RP2, RP9, RPAP1, RPE, RPL14, RPL17, RPL22, RPL22L1, RPL32, RPL34, RPL36, RPL36A, RPLP2, RPP25L, RPP30, RPRD1A, RPS12, RPS26, RPS27, RPS27L, RPS29, RPS6KA1, RPS6KA3, RPUSD2, RPUSD4, RRM2, RRM2B, RRP12, RRP8, RRP9, RRS1, RSU1, RTL6, RTN3, RUFY3, RUSF1, RUVBL1, S100A13, S100A16, S100PBP, S1PR1, SAA1, SAA2, SAMD14, SARS2, SASH1, SAT1, SATB2, SBNO1, SCAMP1, SCAMP2, SCAND1, SCAP, SCARA3, SCARB2, SCD, SCG5, SCMH1, SCYL1, SDAD1, SDC4, SDCBP, SDF2L1, SDHA, SEC11C, SEC22C, SEC23A, SEC24B, SEC62, SELENOW, SEPTIN5, SERINC3, SERPINE1, SERPINE2, SERTAD4, SESN1, SETD1A, SF3A2, SF3B1, SF3B3, SFPQ, SFR1, SFT2D3, SGF29, SGK3, SH2D2A, SH3BGRL, SH3BGRL3, SH3GL3, SH3GLB2, SH3KBP1, SH3RF1, SHC1, SHISAL2B, SHPRH, SIGMAR1, SIM2, SKIC3, SKP1, SKP2, SLAIN1, SLC18B1, SLC22A17, SLC25A12, SLC25A14, SLC25A17, SLC25A24, SLC25A3, SLC25A37, SLC25A6, SLC26A1, SLC27A2, SLC2A10, SLC2A14, SLC2A3, SLC30A1, SLC30A3, SLC35A3, SLC35D3, SLC35G1, SLC35H1, SLC36A1, SLC36A4, SLC37A4, SLC39A1, SLC3A2, SLC46A3, SLC47A1, SLC5A6, SLC6A15, SLC7A2, SLC9D1, SLFN12, SLK, SMAD3, SMCO4, SMIM12, SMIM14, SMIM19, SMIM3, SMN1, SMO, SMYD2, SNAP23, SNCA, SNRPG, SNX3, SNX5, SOAT1, SORD, SOX18, SP3, SPAG1, SPATA18, SPATS2, SPCS3, SPG21, SPHK1, SPINK2, SPINT2, SPIRE2, SPMIP5, SPNS1, SPOUT1, SPRTN, SPTBN1, SRD5A3, SREBF1, SREK1IP1, SRGN, SRM, SRPK2, SRPRA, SRRM2, SRSF6, SSB, SSH3, SSR3, ST3GAL3, ST6GALNAC6, STARD4, STK11IP, STK24, STK3, STMN3, STOM, STOX1, STRAP, STT3B, STX12, STX2, STX3, STXBP3, SULT1A4, SUMO2, SUPT6H, SUSD1, SWI5, SYTL2, TAB1, TAF6L, TAF7L, TAGLN, TAOK1, TARBP1, TARBP2, TBC1D19, TBC1D22A, TBC1D23, TBC1D9, TBC1D9B, TBX2, TCEA1, TCEA2, TCERG1, TCF12, TCF3, TCP1, TCTN3, TDP1, TDRP, TEAD3, TENT5A, TES, TESK2, TEX14, TFAP2A, TFCP2L1, TFDP2, TFRC, TGFB1I1, TGFBI, TGM2, THAP7, THBS4, THEM6, THYN1, TIGAR, TIMCC, TIMM10, TIMM9, TIMP2, TINAGL1, TJP1, TJP2, TLCD1, TLCD3A, TM4SF1, TM4SF19, TM7SF2, TM9SF2, TMBIM4, TMC6, TMED1, TMED10, TMED2, TMED3, TMED4, TMEM109, TMEM120B, TMEM138, TMEM145, TMEM147, TMEM151A, TMEM158, TMEM181, TMEM205, TMEM216, TMEM258, TMEM39B, TMEM43, TMEM44, TMEM45B, TMEM50A, TMEM52B, TMEM59, TMEM62, TMEM69, TMEM80, TMEM8B, TMOD1, TMOD3, TMSB15A, TMSB15B, TMTC3, TMUB1, TMX1, TNC, TNFRSF11B, TNFRSF13C, TNFRSF25, TNIK, TNIP2, TNNT1, TNPO1, TNPO3, TOB1, TOP1, TOR3A, TP53, TP53INP1, TPM3, TPRA1, TRAK1, TRAP1, TRAPPC13, TRAPPC2, TRIM13, TRIM2, TRIM23, TRIM5, TRIM55, TRIM6, TRIML2, TRIOBP, TRIP4, TRIP6, TRMO, TRMT11, TRMT1L, TRMT2B, TRMT61A, TRMT61B, TRNP1, TRPV4, TSC22D2, TSC22D4, TSEN2, TSEN54, TSHZ3, TSLIG1, TSNAX, TSPAN5, TSPYL1, TSPYL2, TSR3, TSSC4, TTC13, TTC14, TTC19, TTC23, TTC27, TTI1, TTLL4, TTPAL, TUBA1A, TUBA4A, TUBB6, TUBD1, TUBGCP5, TUBGCP6, TUSC3, TWF1, TXNDC5, TXNRD2, TYK2, TYRO3, TYW2, UBA3, UBA5, UBA7, UBAP2L, UBE2A, UBE2F, UBE2G1, UBE2G2, UBE2H, UBE2J1, UBE2K, UBE2L6, UBE2S, UBE2V1, UBE2W, UBE2Z, UBE3B, UBL3, UBL7, UBP1, UBR3, UCK2, UCN2, UEVLD, UFSP1, UGP2, UGT8, UNC45A, UQCC4, USB1, USE1, USF2, USP12, USP22, USP4, USP48, UTP6, UTS2, UXT, VAC14, VAMP1, VAMP4, VAPA, VARS1, VGLL3, VMA12, VPS28, VPS29, VPS35L, VPS36, VPS41, WARS1, WBP2, WDHD1, WDR1, WDR20, WDR33, WDR4, WDR54, WDR55, WDR74, WDR76, WHR1, WLS, WRAP53, WTAP, WWC3, WWOX, XAB2, XPC, XPO5, XYLB, YBEY, YDJC, YIF1A, YME1L1, YOD1, YPEL2, YPEL5, YWHAH, YWHAZ, ZBED8, ZBTB2, ZC3H10, ZC3H3, ZC3HAV1, ZCCHC12, ZCCHC7, ZCWPW1, ZDHHC13, ZDHHC16, ZFAND3, ZFAND5, ZFAND6, ZFP30, ZFP37, ZFP91, ZG16B, ZMAT3, ZMPSTE24, ZMYM3, ZMYM5, ZMYM6, ZMYND11, ZNF185, ZNF2, ZNF22, ZNF239, ZNF277, ZNF280D, ZNF296, ZNF32, ZNF326, ZNF444, ZNF485, ZNF511, ZNF586, ZNF589, ZNF593, ZNF653, ZNF654, ZNF664, ZNF691, ZNF787, ZSCAN18, ZSWIM1, ZSWIM5, ZSWIM6, ZWILCH, ZYX
Column: pgen.1005053.s008.xlsx-pApo_DE-Unnamed_1

Genes (759): A2M, AAMDC, AARS2, ABCA4, ABCB7, ABCG1, ABHD14A, ABHD14B, ABHD3, ABHD8, ABTB3, ACER2, ACOT11, ACVR1B, ACVRL1, ADAM12, ADAP2, ADCK1, ADGRE2, ADGRF5, ADO, AEBP2, AEN, AFAP1L2, AFF4, AGTR1, AHNAK, AIG1, AK2, AKR1C1, ALDH7A1, ALDH9A1, ALPK2, ALYREF, AMN1, AMPD3, ANGEL1, ANKDD1A, ANKRA2, ANO2, ANOS1, ANXA4, ANXA8L1, AP1B1, AP1S1, AP1S2, AP3S1, APAF1, APBB3, APEX1, APH1B, APLN, APLP1, APOBEC3C, ARC, ARFGAP1, ARFGEF2, ARHGAP25, ARHGDIB, ARHGEF2, ARL14, ARL3, ARL6IP6, ARMH4, ARPC1A, ARSD, ASB3, ASCC3, ASPHD1, ASTN2, ATAT1, ATF3, ATF5, ATF6, ATG12, ATL1, ATP11C, ATP2A2, ATP5IF1, ATP5MK, ATP8B4, AVL9, AZIN1, BAIAP2L1, BAX, BCCIP, BDKRB1, BICC1, BLOC1S2, BLOC1S6, BMF, BMP1, BPHL, BRWD1, BTF3L4, BTG2, BTG3, BUD23, C11orf71, C12orf57, C12orf76, C19orf12, C19orf18, C1orf50, C1orf54, C20orf173, C3, C6orf120, CA8, CACNA2D3, CALM1, CAMK2N1, CAPZB, CASP6, CASP7, CAVIN2, CBLB, CBX1, CCDC148, CCDC50, CCDC81, CCL3, CCL3L1, CCL3L3, CCL4L1, CCM2, CCND2, CCND3, CCNG1, CCNQ, CD163L1, CD248, CD46, CD83, CDC23, CDC42EP4, CDC50A, CDH10, CDKN1A, CDYL2, CES2, CFH, CHN1, CHST2, CITED4, CLCN3, CLDN5, CLDN7, CLHC1, CLIC4, CLK1, CLN5, CLSTN2, CMBL, CNIH2, COA1, COL11A1, COLEC10, COLGALT1, COPA, COQ8A, COX17, CPA3, CPE, CPT2, CRABP2, CRCT1, CRH, CSMD2, CST2, CST4, CSTF3, CTF1, CTNNA2, CTNS, CTPS2, CTSL, CTSO, CXCR4, CXorf38, CYB5R1, CYFIP2, CYP26B1, CYP2S1, CYP3A5, CYP3A7, CYSRT1, DCAF12, DCSTAMP, DDAH2, DDB2, DDIT4L, DDX39A, DEFB103B, DEK, DESI1, DGCR6L, DGLUCY, DHCR24, DHCR7, DHRS7, DHRS7B, DHX32, DIABLO, DIAPH1, DNAAF10, DNAJB6, DNAJC12, DNAJC21, DNPH1, DRAM1, DVL2, E2F3, EBI3, EDA2R, EGFR, EGLN1, EGR1, EGR2, EGR4, EIF1AX, ELMOD2, EML4, ENAH, ENDOG, EPHX4, EPSTI1, ERLEC1, ESM1, ETFB, EXOC3, EXOC6, EXOSC6, F11R, FAAP20, FAM107B, FAM120C, FAM180A, FAM53A, FAM89A, FAM91A1, FAS, FBN2, FBXO22, FBXO27, FBXO5, FBXW7, FCRLA, FDPS, FDXR, FERMT2, FEZ1, FGF2, FHL2, FKBP15, FKBP1A, FLT3LG, FNBP1L, FOCAD, FOSB, FOXL2NB, FST, FTH1, FUCA1, FURIN, FXR1, FYCO1, GABRA2, GADD45A, GAL, GAL3ST4, GALNT6, GAMT, GART, GASK1B, GBA1, GBE1, GBF1, GCOM1, GDF15, GDPD5, GGT1, GLA, GLCE, GLDC, GLS, GMFG, GMIP, GNAI1, GNB1L, GP2, GPC4, GPD1L, GPER1, GPR180, GPR87, GPX1, GREM1, GREM2, GSDME, GSN, GSPT2, GTF2F2, H2AC8, H2AZ1, H2BC18, H2BC9, H3-3B, H4C2, H4C8, HAS3, HAVCR2, HBA1, HCLS1, HECTD2, HEXIM2, HMGCR, HMGCS1, HMGN2, HMOX1, HNRNPA0, HNRNPA1, HNRNPDL, HNRNPH3, HNRNPR, HPF1, HPRT1, HPSE, HRAS, HSD17B11, HSDL2, HSP90AA1, HSPA1A, HSPA4L, HSPB6, HTRA2, ID1, IDH3A, IDS, IFI27, IFI30, IFI6, IFIT2, IFIT3, IFITM1, IL17RA, IL1RN, IL24, INKA2, INMT, IP6K2, IQGAP2, ISG20, ITGA5, JUN, KBTBD8, KCTD8, KIAA1549L, KIAA2013, KIF15, KLF2, KLHL18, KLHL2, KLHL3, KLHL36, KRT17, KRT4, KRT81, KRTAP10-8, KYAT3, L3HYPDH, LACTB2, LAGE3, LAMC2, LARGE1, LCE2B, LCE2C, LCE2D, LCE3D, LCN2, LCOR, LCP1, LIMK1, LIMS1, LIN9, LIPG, LMBRD2, LMO2, LPCAT2, LRP11, LRRC32, LRRC8B, LRRK1, LUM, LY96, LYST, MACROH2A2, MAN1A2, MAP2, MAPK1, MAPK11, MAPRE3, MCCC1, MDM2, MEI1, MEIS3, MEX3B, MFN1, MIEF1, MIPEP, MIX23, MMP7, MMP9, MORF4L2, MPP4, MPRIP, MPZL1, MRGPRF, MRPL39, MRPL49, MRPL52, MSRB3, MT1F, MTMR14, MTURN, MX1, MYEOV, MYO18A, MYO1D, MYO5A, MZT1, N4BP2L2, NACAD, NAP1L1, NCOA3, NEK1, NFKBIZ, NHERF1, NHLRC2, NIN, NINJ1, NLK, NOL12, NPAS1, NPC2, NPPB, NSMCE4A, NT5C, NTNG1, NUCB1, NUDCD2, NUDT11, NXN, OASL, ODC1, OGA, OSBPL10, OTUB2, OXA1L, OXCT2, P3H2, P3H3, P4HTM, PABIR1, PACSIN3, PAEP, PAICS, PAPPA, PARD6G, PARP12, PARVA, PCBP4, PCDH9, PCNA, PCNX1, PDCD6IP, PDHX, PDIA5, PELO, PGBD1, PGBD2, PGRMC1, PHACTR4, PHAX, PHLDA1, PHLDA3, PHLDB2, PHLDB3, PHTF2, PHYH, PID1, PIDD1, PIERCE1, PIGS, PIK3CG, PIP4K2A, PKIB, PLA2G15, PLCL1, PLCL2, PLVAP, PLXNB1, PLXNB2, PMPCA, POC1B, PODXL, POLE2, PPARGC1B, PPM1D, PPM1H, PPP1R3F, PPP2R3C, PRKX, PRMT3, PRMT6, PRR16, PRR3, PSG2, PSMA1, PSMA2, PSME4, PSTPIP2, PTBP2, PTCHD4, PTGER4, PTK7, PTMA, PTN, PTP4A1, PTPRF, PTPRG, PTRH2, PUDP, PURB, QPRT, RAB27B, RAB30, RABGGTA, RAC1, RAD23B, RAD51C, RAP1GAP, RBBP4, RBCK1, RBM17, RBM26, RBM34, RBMS2, RBP1, RBPMS, RCBTB1, RCN3, RDH10, REEP2, RFTN2, RGCC, RHOF, RIDA, RIMBP3, RING1, RIPOR3, RNF130, RORA, RPL13, RPL22, RPL32, RPL34, RPL37A, RPP25L, RPS23, RPS27L, RPS6KA1, RRM2B, RSPH3, RTN2, RUFY3, RXYLT1, SAA4, SAC3D1, SACK1A, SAMD9L, SAV1, SCARA3, SCARB1, SCARB2, SCD, SCPEP1, SCRIB, SDC1, SERINC3, SERPINA1, SERPINB3, SERPINB4, SERPINB6, SERPIND1, SESN1, SESN2, SFR1, SHC1, SHISA2, SLAMF8, SLC17A5, SLC22A17, SLC25A3, SLC25A46, SLC30A1, SLC36A1, SLC37A4, SLC38A7, SLC6A6, SLC7A11, SLCO2A1, SLFN11, SLX9, SMYD2, SNCAIP, SNRPA1, SNRPN, SNX7, SOD3, SON, SORBS2, SP100, SP140, SP3, SPAG16, SPANXD, SPANXN4, SPATA18, SPIN4, SPRED1, SPRR2A, SRD5A1, SRD5A3, SRI, SRSF3, SRSF6, SSPN, ST3GAL2, ST3GAL5, ST8SIA5, STARD10, STK39, STOM, STRADB, STXBP6, SUGCT, SULF2, SWAP70, SYT11, SYT15, TAF7L, TAF9B, TAOK1, TBC1D22B, TBC1D9, TBXAS1, TCEAL7, TCERG1, TCFL5, TCP11, TENT5A, TFAP2C, THBD, THYN1, TIGAR, TIMP3, TLE4, TM4SF18, TM4SF4, TMED10, TMED3, TMEM14C, TMEM154, TMEM156, TMEM181, TMEM187, TMEM217, TMEM80, TMPRSS6, TMSB15B, TNFSF15, TNP1, TOB1, TOP6BL, TOR1AIP2, TP53, TP53INP1, TP53INP2, TPK1, TRIAP1, TRIM2, TRIM22, TRIM5, TRIM55, TRIML2, TRIOBP, TRMT112, TRPM8, TSLIG3C, TTC17, TTC19, TTC29, TUBD1, TWIST2, TXLNB, TYK2, TYMS, UBALD2, UBAP2, UBE2H, UBE2L6, UBE2O, UBFD1, UNC50, UPF2, UROS, USP1, USP11, USP48, VAMP1, VAMP5, VCAN, VCF2, VCL, VEZF1, VGF, VMA12, VWCE, VWF, WDR74, WLS, WTAP, XPC, YBX3, YTHDC1, ZBED2, ZC3H8, ZDHHC1, ZDHHC24, ZDHHC9, ZG16B, ZKSCAN5, ZMAT3, ZNF14, ZNF195, ZNF219, ZNF26, ZNF337, ZNF512, ZNF614, ZNF680, ZNF706, ZNF792, ZNF83, ZNF84, ZNF85, ZNF93, ZPLD1
Column: pgen.1005053.s008.xlsx-RIS_DE-Unnamed_1

Genes (822): AARS1, ABCC5, ABHD10, ACAD11, ACD, ACER2, ACTL6A, ADAMTSL4, ADM2, ADRB2, AFF4, AGO3, AGPAT5, AGTR1, AHCTF1, AIMP2, AK1, AKR7A2, ALDH1L2, AMACR, ANGPTL4, ANKRA2, ANKRD36B, ANKRD46, ANLN, ANTXR1, ANXA4, AP1S1, AP1S2, AP1S3, APAF1, APLP1, APOBEC3B, APOBEC3C, APOBEC3H, APOL3, ARHGAP22, ARHGAP24, ARHGEF2, ARHGEF3, ARL4A, ARL6IP1, ARL6IP6, ART3, ASCC3, ASF1B, ASNS, ASPM, ASTN2, ATAD2, ATOSA, ATP6V0E1, AUNIP, AURKB, B3GALNT2, BAIAP2L1, BBS4, BCL2L1, BCL2L12, BDKRB1, BHLHE40, BIRC5, BLM, BMP1, BMP2, BRCA1, BTG2, BUB1, BUB1B, BUD13, C10orf67, C14orf93, C18orf54, C4orf46, C5orf34, C9orf40, C9orf72, C9orf78, CACYBP, CALML4, CAMK1, CASP2, CASP4, CAVIN2, CBS, CBX2, CCDC120, CCDC15, CCDC34, CCDC50, CCDC9B, CCNA2, CCNB1, CCNB1IP1, CCNB2, CCND1, CCND2, CCNE2, CCZ1B, CD59, CD82, CDC20, CDC25A, CDC25B, CDC25C, CDC45, CDC50A, CDC7, CDCA4, CDCA5, CDCA7, CDCA7L, CDCA8, CDK2, CDK4, CDKN1A, CDKN2A, CDKN2C, CDKN3, CDT1, CEACAM1, CEBPD, CEBPG, CEL, CENPA, CENPF, CENPK, CENPM, CENPN, CENPO, CENPQ, CENPU, CENPW, CEP55, CES2, CFAP144, CGGBP1, CHAF1A, CHAF1B, CHCHD2, CHEK1, CHPT1, CHTF18, CKAP2L, CKB, CKLF, CKS1B, CKS2, CLN8, CLP1, CMBL, CMKLR2, CMSS1, CNDP2, CNTN1, COBLL1, COL15A1, COL16A1, COL5A3, COLGALT1, COPZ1, COQ2, COQ8A, CORO2A, CORT, CPAP, CPS1, CPSF3, CREB5, CRELD1, CRH, CRYAB, CRYZL1, CSNK2A2, CSRP2, CSTF3, CTCFL, CTH, CWF19L1, CXCL12, CYB5R2, CYFIP2, CYSRT1, DBNDD1, DCK, DCTPP1, DDIAS, DDIT4, DDX60, DEK, DEPDC1, DGKA, DHFR, DHRS1, DHRS7, DIO2, DLGAP5, DNAI3, DNAJB6, DNAJC9, DNMT1, DPYSL4, DSCC1, DSN1, DTL, DTX3L, DTYMK, DUSP10, DUSP6, DUT, DYNLT3, E2F1, E2F2, E2F8, EBP, ECI1, EFNB1, EID2B, EIF4EBP1, ELFN2, EME1, EML2, ENC1, ENKD1, EPSTI1, ERCC6L, ESCO2, EXO1, EXOSC9, EZH2, F11R, F2RL2, FAAP24, FADS3, FAM111A, FAM162A, FAM185A, FAM76B, FANCA, FANCB, FANCD2, FANCE, FANCG, FANCI, FAS, FBL, FBXL2, FBXO17, FBXO22, FBXO5, FBXW7, FDXR, FEN1, FEZ1, FIGNL1, FILIP1L, FIRRM, FKBP5, FLT3LG, FOLR3, FOXM1, FTHL17, FTMT, FUCA1, FURIN, FZD2, FZD4, FZD6, GAL, GAL3ST4, GALC, GALNT11, GALR2, GAMT, GAR1, GAS1, GASK1B, GBP1, GCA, GCHFR, GDAP1, GDF15, GINS2, GINS3, GINS4, GLS2, GM2A, GMNN, GNPTAB, GOLIM4, GPT2, GPX1, GPX4, GRHL3, GRIN2C, GSDME, GTF2F2, GTSE1, GUCD1, GUSB, GXYLT1, H2AX, H2AZ1, H2BC11, H3C7, HADH, HAUS1, HAUS4, HAUS7, HAUS8, HDGF, HDHD3, HELLS, HERC5, HES4, HFE, HIBCH, HIRIP3, HJURP, HMGB2, HMMR, HNRNPAB, HRAS, HROB, HSPA1A, HSPA4L, HSPA6, HTR7, HYAL3, ICMT, ID1, IDH2, IDS, IDUA, IFFO1, IFI16, IFI27, IFI35, IFI44, IFI44L, IFIH1, IFIT1, IFIT2, IFIT3, IFITM1, IFNE, IGDCC4, IKBIP, IL15, IMMP1L, IMP3, IMPA2, INHBE, INKA2, INPP1, INPP5D, IPO5, IQGAP3, IRF7, IRF9, ISCU, ISG20, ITGA2, ITGB3BP, JAM2, JMJD4, JUN, KATNAL1, KCNC2, KIAA1549L, KIF11, KIF15, KIF20A, KIF20B, KIF23, KIF24, KIF2C, KIF4A, KLC1, KLHDC3, KLHL2, KLHL7, KNTC1, KRT17, KRT4, KRTAP1-5, KRTAP2-1, KRTAP2-4, KRTAP9-4, LACC1, LARS1, LBR, LCE1B, LCN15, LCOR, LETMD1, LGALS7B, LIG1, LIMK2, LIN54, LIN9, LMCD1, LMNB1, LMNB2, LRATD1, LRP10, LRP8, LRR1, LSM3, LSM4, LY6E, LYPLA2, MAD2L1, MAD2L2, MAFB, MAGOH, MAMDC4, MAP3K3, MAPK13, MASTL, MCM10, MCM2, MCM3, MCM4, MCM5, MCM7, MDC1, MDK, MDM2, MELK, METTL23, MGST2, MIB2, MIMS2, MIS12, MIS18A, MIS18BP1, MIX23, MMP3, MMS22L, MN1, MND1, MNS1, MORC4, MRI1, MRM3, MRPL11, MRPS31, MSH2, MSH6, MSI2, MT1A, MT1G, MTARC2, MTFR2, MX1, MXD3, MXRA7, MYD88, MYH10, NACC2, NADSYN1, NCAPD2, NCAPD3, NCAPG, NCAPH2, NDC1, NEIL3, NEK2, NEMP1, NEURL2, NFIL3, NFXL1, NINJ1, NLK, NMI, NMT2, NNMT, NOPCHAP1, NPR2, NR2C2AP, NRGN, NSG1, NSMCE4A, NT5E, NUF2, NUMB, NUP107, NUP205, NUP85, NUP93, NUSAP1, NXPE3, OAS2, OAS3, OASL, ODF2, OIP5, OPN3, ORC1, ORC6, OSTM1, P4HTM, PAICS, PAQR4, PARD6G, PARP1, PARP12, PARP2, PARP9, PARPBP, PAXX, PBK, PCDH10, PCDH7, PCK2, PCLAF, PCNA, PCNX2, PCNX4, PDLIM3, PDXP, PES1, PFAS, PFKFB4, PGF, PHF19, PHLDA1, PHLDB3, PIDD1, PIERCE1, PIM1, PIMREG, PKIA, PKMYT1, PLAAT4, PLAT, PLAU, PLCL2, PLK3, PLK4, PLP2, PLPPR4, PLSCR1, PLTP, PLXNB1, PMEPA1, PMF1, POGLUT1, POLA2, POLD1, POLD2, POLD3, POLE, POLE2, POLE3, POLQ, POLR1E, POU3F1, POU3F2, PPIH, PPP1R3F, PRAG1, PRC1, PRDM1, PRELID3A, PRIM1, PRIM2, PRKAB2, PRKCZ, PRKD2, PRMT2, PROCR, PRPS2, PRR11, PRSS35, PSAT1, PSG1, PSIP1, PSMC3IP, PSMG1, PTCHD4, PTP4A1, PURB, PXMP2, PXMP4, RAB38, RAB3IL1, RAB9A, RABGGTA, RAD51, RAD51AP1, RAD54L, RAI14, RALGDS, RANBP1, RASA1, RBBP7, RBCK1, RBP1, RCC1, RDH10, RECQL, REEP2, RETSAT, RFC2, RFC3, RFC4, RFC5, RFWD3, RHBDF1, RIMBP3, RINL, RMI1, RMI2, RNASEH2A, RNF19B, RNF20, ROPN1L, RPA1, RPA2, RPA3, RPL39L, RPS6KA1, RRM2, RRM2B, RTN4, RUFY3, RUMY2, RUSC2, SAAL1, SAC3D1, SAP30, SATB2, SCARA3, SCARB2, SCD, SDC1, SEMA3B, SEPTIN11, SEPTIN5, SERF1A, SERF1B, SERINC3, SERPINE2, SERTAD1, SESN1, SGIP1, SGO1, SH2D4A, SHC1, SHC4, SHCBP1, SHMT1, SHMT2, SIDT2, SIVA1, SKA1, SKA3, SKP2, SLBP, SLC15A3, SLC16A6, SLC20A1, SLC25A10, SLC25A20, SLC25A28, SLC30A1, SLC31A2, SLC39A1, SLC4A11, SLC52A1, SLC6A9, SLC7A5, SLFN11, SMC2, SMC4, SNAI3, SNRPG, SNX14, SNX16, SP110, SPAG5, SPATA18, SPATA21, SPC25, SPIN4, SPRY2, SPRYD4, SRI, SSPN, SSRP1, STAT1, STC1, STIL, STMN1, STX12, SUGCT, SULF2, SUPT16H, SUV39H1, TACC3, TAF7L, TAGLN3, TAP1, TARDBP, TBC1D31, TBX2, TCEA3, TCF19, TDRP, TEAD4, TEDC2, TEX30, THAP10, THSD1, TIGAR, TIMM44, TIPARP, TIPIN, TK1, TM7SF2, TMEM106C, TMEM109, TMEM140, TMEM158, TMEM204, TMEM209, TMEM35A, TMEM63B, TMEM8B, TMEM97, TMEM9B, TMPO, TMSB15A, TMSB15B, TNFRSF10A, TNFRSF14, TOP2A, TOPBP1, TP53, TP53I3, TP53INP1, TPD52L1, TPGS2, TPRKB, TPX2, TRAIP, TRAK1, TRIAP1, TRIM2, TRIM22, TRIM3, TRIM52, TRIM55, TRIM68, TRIML2, TRIOBP, TRIP13, TRMT2B, TROAP, TSEN15, TSHZ1, TSLIG3C, TSPAN10, TSPAN9, TTK, TUSC2, TXNDC15, TXNL4B, TYRO3, UACA, UBA7, UBASH3B, UBE2C, UBE2D2, UBE2F, UBE2L6, UBE2S, UBL3, UBR7, UHRF1, UNC50, UPF3B, USP1, USP18, USP48, VAMP1, VAMP4, VMA12, VPS36, VPS37D, VRK1, VWCE, WARS1, WDR33, XAF1, XDH, XRCC3, YBX3, YDJC, YJU2, YPEL3, ZIK1, ZMAT3, ZMYND10, ZNF219, ZNF30, ZNF337, ZNF385A, ZNF519, ZNF562, ZNF667, ZNF670, ZNF684, ZNF707, ZNF79, ZNF845, ZNF85, ZNF93, ZWILCH, ZWINT
Column: pgen.1005053.s008.xlsx-acDDR_DE-Unnamed_1

Paper: PMC4366240 (part 1 of 3)
